Paper: PMC9710284
Source: Rummagene, which extracts columns of genes from supplementary tables. Genes are given as human symbols even where the study used another organism, and not in the table's order.

Column: AMS-18-6-153478.pdf-1-Sample; AMS-18-6-153478.nxml--Sample
Caption: surgery. The basic characteristics of the participants included in this study are shown in **Table I**  Clinical features of patients with TAO and controls for RNA-seq analysisT1T2T3T4T5T6C1C2C3C4C5C6
Genes (8): C2 CD4 SLC25A5 C5 CD1A C6 C3 C4A

Column: AMS-18-6-153478.pdf-3-Gene_name
Genes (9): FABP4 CXCR2 SCD WNT2 PPARG C6 C5 WNT4 COL12A1
